Paper: PMC9887461
Gene lists read by software from the paper's tables and supplementary files (Rummagene). Names were converted to human gene symbols, whatever the organism studied; row order is not kept.

Column: or-49-03-08487.nxml--Gene_name
Caption: were purchased from Guangzhou RiboBio Co., Ltd. The primer sequences used are listed in **Table II**  The sequences of specific primers used for reverse transcription-quantitative PCRGAPDHmicroRNA-151a-5pAGMATAZIN2AMD1ODC1OAZ1SRMSMSSAT1SMOXPMF1TP53PAOX
Genes (13): ODC1, PMF1, TP53, SRM, SMOX, AMD1, SMS, SAT1, OAZ1, AGMAT, PAOX, AZIN2, GAPDH
